Paper: PMC10939054
Gene lists read by software from the paper's tables and supplementary files (Rummagene). Names were converted to human gene symbols, whatever the organism studied; row order is not kept.

Column: NR-016-D3NR06033K-s001.pdf-3-Gene
Genes (5): LDLRAD4, TRPV4, PIEZO1, PMEPA1, GAPDH

Column: NR-016-D3NR06033K-s001.pdf-4-Unnamed_0
Genes (12): PMEPA1, SMAD2, TRPV4, GAPDH, LDLRAD4, PIEZO1, NEDD9, YAP1, SMAD4, SERPINE1, SMAD3, ADAMTSL2
